Paper: PMC10243159 (part 2 of 2)
Gene lists read by software from the paper's tables and supplementary files (Rummagene). Names were converted to human gene symbols, whatever the organism studied; row order is not kept.

Column: JCMM-27-1493-s001.xlsx-Sheet1-Gene_symbol_1
Caption: known immune‐related genes from the Immunology Database and Analysis Portal database (ImmPort; https://www.immport.org) (Table **S1**)  Table S1  Click here for additional data file
Genes (1670): ABCB1 ABCF1 ABCG1 ABHD13 ABHD14B ABI2 ABLIM1 ABTB3 ACER3 ACP3 ACP6 ACSL1 ACSL3 ACSL4 ACVR1B ADA2 ADAM9 ADAP2 ADARB1 ADCY3 ADCY9 ADGRE1 ADGRE3 ADGRE5 ADGRG1 ADGRG3 ADGRG5 ADM ADNP AFF3 AFG3L2 AGA AGFG1 AGTPBP1 AGTRAP AHNAK AIG1 AIM2 AKAP1 AKR1B1 AKT3 ALCAM ALDH1A1 ALDH3B1 ALG13 ALOX12 ALOX5 ALOX5AP ALPK1 ALPL AMD1 AMPD2 AMPD3 ANAPC15 ANK3 ANKH ANKRD22 ANKRD36B ANKRD44 ANKRD9 ANKS1A ANO10 ANP32E ANXA1 ANXA3 AOC3 AP5B1 APCDD1 APMAP APOL3 AQP10 AQP3 ARAP3 ARG1 ARHGAP18 ARHGEF18 ARHGEF3 ARID1B ARL3 ARL4C ARL6IP6 ARL8A ARL8B ARLN ARPC1A ARRB1 ARRDC3 ASAH1 ASGR2 ASPH ASPM ASPRV1 ATF7IP2 ATG16L2 ATG2A ATIC ATL3 ATM ATOX1 ATP10A ATP11A ATP11B ATP13A3 ATP2B1 ATP5F1C ATP5MJ ATP5MK ATP5PF ATP6V0E2 ATP6V1C1 ATP8B2 ATP8B4 ATP9A ATR AUTS2 AZI2 AZIN1 B3GNT2 B3GNT5 B4GALT5 BACH2 BAG3 BAG4 BANP BATF BAZ1A BBIP1 BBLN BBX BCAT1 BCL11A BCL11B BCL2 BCL2A1 BCL2L11 BCL6 BCL9L BCOR BHLHE40 BIK BIN1 BIRC3 BLNK BLOC1S1 BMX BNIP2 BOD1L1 BORCS8 BRAF BRI3 BST1 BTG1 BTG2 BTN2A2 BTN3A1 BTN3A2 BTN3A3 C12orf75 C1GALT1C1 C1QA C1QB C1QC C1orf122 C1orf162 C3AR1 C8orf88 C9orf72 CA4 CABIN1 CACNA1E CALML4 CAMK1D CAMK2D CAMK4 CAMP CAPG CAPN3 CAPZA1 CAPZA2 CARD11 CARD19 CARD6 CASS4 CBLB CBX5 CBX7 CCDC126 CCDC71L CCDC88C CCDC92 CCL4 CCL5 CCNB1 CCNB2 CCND2 CCPG1 CCR1 CCR3 CCR6 CCR7 CD160 CD163 CD164 CD177 CD1C CD2 CD24 CD247 CD27 CD28 CD300LB CD300LF CD36 CD3D CD3E CD3G CD4 CD44 CD46 CD5 CD55 CD58 CD59 CD6 CD63 CD7 CD74 CD81 CD82 CD8A CD9 CD96 CDA CDADC1 CDC14A CDC25B CDC42 CDC42EP3 CDK5 CDK5RAP2 CDK6 CDKN2C CDKN2D CEACAM1 CEACAM8 CEBPA CEBPB CEBPD CEBPZOS CENPU CENPW CEP55 CEP63 CEP68 CEP78 CERT1 CFD CGAS CHCHD1 CHCHD7 CHERP CHI3L1 CHMP2B CHMP7 CHPT1 CHST11 CHST13 CHST7 CHSY1 CIITA CISD2 CKAP4 CKLF CKS2 CLEC12A CLEC12B CLEC1B CLEC2D CLEC4D CLEC4E CLEC5A CLEC7A CLIC1 CLIC2 CLIC3 CLU CMTM1 CMTM4 CMTM5 CNIH4 CNNM3 COLGALT1 COMMD2 COQ2 COQ8A CORO2A COX5B COX7A2 COX8A COXFA4 CPA3 CPEB4 CPNE5 CPPED1 CR1 CREB1 CREBBP CREBRF CREG1 CRIPT CRISP3 CRLS1 CRTAM CRTAP CRY1 CSF2RA CSGALNACT2 CST7 CSTA CTCF CTSD CTSH CTSL CTSO CTSW CUTC CX3CR1 CXCL8 CXCR2 CXCR4 CXXC5 CYB561 CYBB CYBC1 CYP19A1 CYP1B1 CYP27A1 CYSTM1 DAAM2 DACH1 DBP DCAF1 DCAF16 DCAF7 DDAH2 DDHD1 DDHD2 DDIAS DDX18 DDX24 DDX3Y DDX60 DENND11 DENND2D DERA DGKA DGLUCY DHFR DHRS13 DHRS3 DHRS9 DIAPH2 DIPK1A DIS3L2 DLC1 DNAJC4 DNASE1L1 DNMT1 DOCK10 DOCK9 DOK3 DPEP2 DPF2 DPH3 DPP4 DPY19L3 DR1 DRAM1 DSC2 DSE DUSP7 DYRK2 DYSF EAF2 EBLN2 EBPL ECHDC3 ECI2 EDNRB EEF2 EEIG1 EFHC1 EFHD2 EHMT2 EIF1AY EIF2AK1 EIF2AK3 EIF3A EIF4B EIF4E3 EIF4G3 EIF5B ELANE ELAPOR1 ELK4 ELMOD2 ELOC ELP2 ELP3 EMB EMC2 EMILIN2 EMP1 ENO1 ENOSF1 ENTPD1 ENTPD7 ENY2 EOMES EP400 EPB41 EPHA4 EPHB1 EPHX2 EPSTI1 ERI1 ERLIN1 ERLIN2 ERN1 ERO1A ESYT1 ESYT2 ETF1 ETHE1 ETNK1 ETS1 ETS2 EVL EXOC5 EXOC6 EXOSC4 EXT1 EZR F11R F2RL1 F5 F8 FABP5 FAM117B FAM169A FAM171A1 FAM174A FAM20A FAM217B FAM43A FAR1 FAR2 FASTKD3 FBP1 FBXL14 FBXL16 FBXL5 FBXO21 FBXO30 FBXO6 FBXO9 FBXW2 FCAR FCER1A FCER1G FCGR2B FCGR3B FCMR FCRL1 FCRL3 FEM1C FERMT3 FES FGD4 FGF13 FGFBP2 FGL2 FGR FHIP1B FHL1 FIG4 FKBP11 FKBP5 FKBP9 FLOT1 FLOT2 FLT3LG FLVCR1 FLVCR2 FNBP4 FOLR3 FOSL2 FOXN2 FOXN3 FOXO1 FOXP1 FPGT FRMD4B FRY FSD1L FTO FUS FUT7 FYN G0S2 GABPB2 GADD45A GALK2 GALNT1 GALNT14 GALNT2 GALNT3 GANAB GAPDH GAS7 GASK1B GATA3 GBE1 GBP1 GBP3 GBP4 GBP5 GCA GCLM GCN1 GCNT1 GGCX GGH GIMAP1 GIMAP4 GIMAP7 GJB6 GK GK3 GLA GLG1 GLIPR2 GLMP GLRX GLS GLT1D1 GLTP GM2A GMFB GMFG GNA15 GNAI3 GNAQ GNG10 GNG2 GNG5 GNLY GOLGA1 GOLGA8A GOLPH3L GPAT3 GPCPD1 GPI GPR137B GPR141 GPR160 GPR18 GPR183 GPR84 GPRASP1 GRAMD1A GRAMD1C GRB10 GRINA GRK5 GRK6 GRPEL1 GSE1 GSKIP GSPT1 GSPT2 GSR GSTO1 GTF2A2 GYG1 GYPB GZMA GZMB GZMH GZMK H1-0 H2AJ H2BC12 H2BC12L H2BC5 HAL HAT1 HCAR3 HCK HDAC9 HEBP2 HEG1 HERC5 HERC6 HGF HHEX HIGD1A HIP1 HIVEP2 HK3 HLA-DMA HLA-DMB HLA-DOA HLA-DPA1 HLA-DPB1 HLA-DQA1 HLA-DQB1 HLA-DRA HLA-DRB1 HLA-DRB4 HLA-E HLA-F HMCES HMGB2 HMGN3 HMMR HMOX1 HNMT HNRNPA0 HNRNPDL HNRNPH3 HNRNPLL HOPX HP HPF1 HPGD HPRT1 HPSE HSBP1 HSDL2 HSF2 HSH2D HSP90AB1 HVCN1 ID3 IDH1 IDI1 IDNK IDS IER3 IER5 IFI44 IFI44L IFIH1 IFIT1 IFIT2 IFIT3 IFIT5 IFNGR1 IFT20 IFT80 IGF2BP3 IGF2R IGFBP7 IGIP IKBIP IKZF2 IKZF3 IL10 IL10RA IL10RB IL12RB1 IL13RA1 IL16 IL18R1 IL18RAP IL1R1 IL1R2 IL1RN IL27RA IL2RB IL32 IL4R IL7R ILF3 IMP3 IMPA2 INPP4B INSIG2 IRAG1 IRAK3 IRF1 IRF2BP2 IRF4 ISG15 ISG20 ISOC1 ITGA2B ITGA4 ITGA5 ITGA6 ITGA7 ITGAL ITGAM ITGB3 ITGB7 ITK ITPKB ITPR3 JADE2 JAK1 JAK2 JAK3 JARID2 JKAMP JMJD1C JMJD6 JMY KANSL1 KAT6B KATNBL1 KCNE1 KDM2B KDM3A KDM7A KDSR KIAA0930 KIF1B KIF3C KIR2DL2 KIR2DS2 KLF11 KLF12 KLF7 KLHL2 KLRB1 KLRC3 KLRD1 KLRF1 KLRG1 KMT2A KMT2C KMT5A KPNA5 KREMEN1 KRT23 LACTB LAIR1 LAMTOR1 LAMTOR2 LAMTOR3 LAMTOR5 LAT LAX1 LBH LCK LCN2 LDHA LDHB LDLR LDLRAP1 LEF1 LEPROT LEPROTL1 LFNG LGALS1 LGALS2 LGALS3BP LGALS8 LIG4 LILRA3 LILRA5 LILRA6 LILRB1 LILRB3 LILRB4 LIME1 LIMK2 LIN7A LIX1L LMNB1 LMO2 LNPK LOC728392 LPAR5 LPCAT2 LPIN1 LPIN2 LRATD2 LRBA LRG1 LRIG1 LRPAP1 LRPPRC LRRFIP2 LRRN1 LRRN3 LSM6 LTB LTB4R LTBP3 LTF LUC7L3 LY6E LY75 LY9 LYPLA1 LYRM1 LYRM7 LYSMD2 LZIC MACIR MAD2L2 MAF MAFB MAFG MAGEH1 MAL MAML2 MAN1C1 MAP2K6 MAP3K14 MAP3K20 MAP3K4 MAP3K7CL MAP4K1 MAPK14 MAPK6 MARCKS MARCKSL1 MARCO MATK MBNL1 MBNL2 MBOAT2 MCCC2 MCEMP1 MCTP1 MCTP2 MCTS1 MDFIC MDN1 ME2 MEF2A MEF2C MEGF6 MEN1 MERTK METRNL METTL9 MEX3C MFAP3L MFF MFHAS1 MGA MGAM MGST1 MGST2 MICAL1 MICAL2 MID1IP1 MIDEAS MILR1 MINDY2 MKKS MKNK1 MLKL MLLT1 MLLT3 MLLT6 MMADHC MME MMP8 MMP9 MMRN1 MORC2 MOSPD3 MOV10 MPEG1 MPHOSPH8 MPO MPRIP MPZL1 MS4A1 MS4A4A MS4A6A MSANTD2 MSI2 MSL3 MSMO1 MSRA MSRB1 MSRB2 MSRB3 MT-ND6 MTF1 MTHFD2 MTR MTRR MTX1 MX1 MYBL1 MYC MYCBP2 MYCL MYL12A MYL6 MYL6B MYLIP MYO9A MYOF MYOM2 NAA38 NABP1 NAIP NANS NAPRT NARF NAT10 NCF4 NCOR2 NDE1 NDRG3 NDST2 NDUFA1 NDUFAF1 NDUFAF7 NDUFB1 NDUFB3 NDUFB9 NEDD4 NEDD9 NEFL NEK6 NELL2 NFATC1 NFATC2 NFATC3 NFE2 NFKBIZ NHS NIPAL3 NIPSNAP3A NKX3-1 NLRC3 NLRC4 NLRP1 NLRP12 NME8 NMT2 NOG NOL4L NOL9 NOLC1 NOP10 NPAT NPIPA1 NPM1 NQO2 NR1D2 NR3C2 NRAS NSD3 NSG1 NSUN3 NSUN7 NT5DC1 NTNG2 NUB1 NUCKS1 NUCLEOLIN NUP210 NUSAP1 NXT2 OAS1 OAS2 OAS3 OASL OAT OGFRL1 OLAH OLFM4 OLIG1 OPLAH ORAI2 ORM1 ORMDL2 OSBPL1A OSBPL3 OSBPL9 OSCAR OSGEPL1 OSM OTULINL OXCT1 OXNAD1 P2RX1 P2RY10 P2RY14 P2RY8 PADI4 PAFAH2 PAG1 PAQR8 PARL PARP1 PARP12 PARP14 PASK PATJ PATL2 PATZ1 PBXIP1 PCED1B PCGF3 PCLAF PCMT1 PCNX1 PCNX2 PCOLCE2 PCSK5 PCYOX1 PCYT1A PDCD10 PDE4B PDE4D PDGFC PDSS1 PDXK PDZD8 PEAK1 PEBP1 PECR PERP PET100 PEX2 PF4 PFKFB2 PFKFB3 PGAM1 PGD PGGHG PGK1 PGLYRP1 PGM1 PGM2 PGM2L1 PGS1 PHACTR2 PHC1 PHC2 PHF1 PHF20 PHLDB2 PHOSPHO1 PHTF1 PHYKPL PI3 PID1 PIEZO1 PIGK PIK3AP1 PIK3CB PIK3IP1 PILRA PIM2 PITPNC1 PJA1 PKIA PKM PKN2 PLA2G4A PLAAT4 PLAC8 PLB1 PLBD1 PLCXD2 PLD1 PLEKHA1 PLEKHB1 PLEKHG3 PLEKHO1 PLGRKT PLIN3 PLIN5 PLP2 PLSCR1 PMAIP1 PNKD PNPLA6 POFUT4 POLB POLR1B POLRMT POMP POR POU2AF1 PPA2 PPARD PPFIBP2 PPIF PPIP5K2 PPM1K PPM1M PPP1CB PPP1R12A PPP1R12B PPP1R16B PPP1R3D PPP1R9B PPP4R2 PPTC7 PRAG1 PRC1 PRDM1 PRDM5 PRDX3 PRDX4 PRF1 PRKACB PRKAG2 PRKCH PRKCQ PRKD2 PRKDC PRKRA PRKX PRMT2IP PROK2 PROS1 PRPF8 PRR11 PRR5L PRRC2C PRRG4 PRSS23 PRSS33 PRUNE2 PSAT1 PSIP1 PSMA2 PSMB6 PSMB9 PSMD12 PSMD14 PSTPIP2 PTCD2 PTCH1 PTEN PTER PTGDR PTGER4 PTGS1 PTPN22 PTPN4 PTPRCAP PTPRO PTTG1 PURA PVRIG PXK PYCARD PYGL PYHIN1 QSOX1 QTMAN RAB10 RAB11FIP1 RAB11FIP3 RAB13 RAB18 RAB20 RAB27A RAB27B RAB30 RAB31 RAB32 RAB8B RABAC1 RABGAP1L RAD23B RALGAPA2 RAPGEF2 RASA3 RASGRP1 RBM25 RBMS1 RBPJ RBX1 RCAN3 RCHY1 RECK REEP5 RELL1 REM2 RERE RESF1 RETN RFLNB RFTN1 RGCC RGL4 RHOG RHOH RHOU RICTOR RIGI RIT1 RLIM RMDN1 RMND5A RNASE2 RNASE3 RNF125 RNF141 RNF144A RNF144B RNF146 RNF19B RNF213 RNF7 ROGDI ROMO1 ROPN1L RORA RPA1 RPL22 RPL31 RPL34 RPS24 RPS27 RPS4Y1 RPS6KA5 RRAGD RRAS2 RRM2 RRN3 RRP1B RSAD2 RSBN1 RSL1D1 RTL6 RTN1 RUFY3 RUNX2 RUNX3 S100A12 S100A6 S100A8 S100A9 S100P S1PR5 SACS SAMD3 SAMSN1 SAP30 SAP30L SAR1B SART3 SATB1 SBK1 SCAP SCARF1 SCCPDH SCML4 SCPEP1 SDE2 SDF2 SDHAF3 SDHC SEC14L1 SEC24A SEC61G SEC62 SEL1L3 SELENOT SEMA4A SEMA4D SEPHS2 SERINC5 SERPINB1 SERPINB10 SERPINB2 SERPING1 SETX SF3A1 SF3B3 SFT2D1 SFXN1 SGK1 SGMS2 SGTB SH2D1A SH2D1B SH2D2A SH2D3C SH3GLB1 SH3YL1 SIDT1 SIGIRR SIGLEC5 SIGLEC9 SIK3 SIL1 SIN3A SIPA1L1 SIPA1L2 SIRPG SIRT5 SIT1 SKAP1 SKAP2 SKI SKIL SLA SLAMF1 SLAMF6 SLAMF7 SLC11A1 SLC12A9 SLC16A6 SLC1A3 SLC22A15 SLC22A4 SLC25A24 SLC25A28 SLC25A40 SLC25A46 SLC26A8 SLC2A3 SLC35B1 SLC36A1 SLC36A4 SLC37A3 SLC38A1 SLC39A6 SLC39A8 SLC40A1 SLC44A1 SLC45A4 SLC49A4 SLC4A7 SLC51A SLC5A3 SLC71A2 SLC7A6 SLC9A7 SLC9D1 SLCO4C1 SLFN5 SLK SMAD1 SMAD3 SMARCA4 SMARCC1 SMCHD1 SMIM12 SMIM3 SMN1 SMPDL3A SMYD2 SNCA SNRK SNX14 SNX29 SNX3 SOCS3 SOCS7 SON SORT1 SOS2 SOX4 SP140 SP4 SPAG9 SPCS3 SPEN SPI1 SPIB SPIDR SPINT1 SPINT2 SPOCD1 SPOCK2 SPPL2A SPTAN1 SPTBN1 SPTLC2 SPTSSA SQOR SQSTM1 SRA1 SRD5A3 SRGAP2 SRI SRPK1 SRPK2 SRRM2 SRSF7 SSBP2 SSBP3 ST6GAL1 ST6GALNAC3 STAB1 STARD3NL STAT1 STAT4 STAU2 STIM2 STK17B STK3 STK39 STMN3 STOM STX3 STXBP2 SUB1 SUCNR1 SULF2 SULT1B1 SUMF1 SUN1 SVIP SYNE1 SYNE2 SYNJ2 SYNRG SYTL2 TADA3 TAF1 TAF13 TAF4 TAGAP TAP1 TAP2 TARS3 TBC1D31 TBC1D4 TBC1D8 TBC1D9 TBCA TBX21 TC2N TCAIM TCF20 TCF7 TCN1 TDRD9 TENM1 TESPA1 TFDP1 TFEC TFPI TFRC TGFA TGFBR1 TGFBR3 TGIF1 TGIF2 THBS1 THEM4 THEMIS TIAM1 TIFA TIGD3 TIMM8B TIMP1 TIMP2 TIPARP TK2 TKTL1 TLR5 TLR8 TM2D1 TMC6 TMC8 TMCC1 TMCC3 TMED5 TMED8 TMEM120A TMEM140 TMEM154 TMEM165 TMEM167A TMEM170B TMEM184B TMEM185B TMEM204 TMEM229B TMEM260 TMEM263 TMEM267 TMEM268 TMEM273 TMEM33 TMEM40 TMEM70 TMLHE TMT1B TMTC1 TNFAIP2 TNFAIP6 TNFRSF25 TNFSF13B TNIK TNIP1 TNRC6C TOP2A TOP6BL TOPORS TOR1A TOR4A TOX TP53I11 TP53I3 TP53INP2 TPD52 TPM1 TPM4 TPP2 TPR TPST2 TRABD2A TRAF3 TRAF3IP3 TRAF5 TRAM2 TRANK1 TRAT1 TREM1 TREML1 TRERF1 TRIB1 TRIB2 TRIM25 TRIM28 TRIM44 TRIQK TRMT13 TRMT6 TRPM2 TRPS1 TSC22D3 TSHZ1 TSHZ3 TSNAX TSPAN2 TSPO TTC22 TTC33 TTC39B TTC39C TTC7B TTN TTYH2 TUBB2A TWF1 TXK TXLNG TXN TXNDC17 TXNIP TYMS UAP1 UBA6 UBASH3A UBE2F UBE2H UBE2I UBE2J1 UBE2L6 UBE2Q2 UBL5 UBN1 UEVLD UGCG UNG UPB1 UPP1 UQCR11 UQCRQ URI1 USB1 USP10 USP11 USP28 USP36 VAMP3 VAMP4 VAMP7 VAPA VCAN VIM VIPR1 VMP1 VNN1 VNN2 VPS25 VPS29 VPS37A VPS54 VPS9D1 VSIG4 VSTM1 VWA5A WASHC3 WBP11 WDFY3 WDR41 WIPF1 WIPI1 WLS WSB1 WSB2 WWC3 WWP1 XAF1 XCL1 XPC XYLT1 YIF1B YIPF1 YLPM1 YME1L1 YOD1 YPEL1 YY1 ZAP70 ZBTB2 ZBTB38 ZBTB4 ZBTB7B ZC3H12D ZCCHC2 ZCCHC7 ZDHHC19 ZDHHC20 ZDHHC3 ZEB2 ZFP36L2 ZFP64 ZHX2 ZKSCAN7 ZKSCAN8 ZMIZ1 ZMYND11 ZNF121 ZNF146 ZNF266 ZNF275 ZNF281 ZNF331 ZNF33A ZNF354A ZNF395 ZNF420 ZNF438 ZNF467 ZNF529 ZNF551 ZNF600 ZNF652 ZNF664 ZNF827 ZNF83 ZNF831 ZNHIT6 ZSCAN18 ZWINT

Column: JCMM-27-1493-s002.xlsx-Sheet2-Gene_symbol
Caption: WGCNA, we obtained 282 common DEGs between sepsis and burns (Figure 3C and Table **S2**)  Table S2  Click here for additional data file
Genes (272): ACER3 ACSL1 ACSL4 ADAM9 AGFG1 AGTPBP1 AIM2 ALCAM ALPL AMPD3 ANAPC15 ANKRD22 ANO10 ANXA1 ANXA3 ASPH ATP11B ATP5MJ ATP6V1C1 ATP8B4 ATP9A B3GNT5 BATF BAZ1A BCL2A1 BCL6 BLOC1S1 BMX BNIP2 BST1 C1QB C3AR1 C8orf88 CA4 CAMP CAPG CARD6 CCPG1 CD177 CD59 CD82 CDADC1 CDK5RAP2 CEACAM1 CEBPD CHCHD7 CKAP4 CLEC1B CLEC4D CLEC5A CORO2A COXFA4 CR1 CRISP3 CSGALNACT2 CST7 CSTA CTSD CTSL CUTC CYP1B1 CYSTM1 DACH1 DDAH2 DDIAS DHRS9 DPH3 DPY19L3 DRAM1 DYSF EMC2 EMILIN2 ENTPD7 ERLIN1 ETS2 EXOC6 EXOSC4 F5 F8 FAM20A FAR1 FAR2 FBXO30 FBXO6 FES FGD4 FGF13 FKBP9 FLVCR2 FOLR3 G0S2 GADD45A GALNT14 GALNT2 GAS7 GBE1 GCLM GK GK3 GM2A GMFB GNG10 GPR160 GPR84 GYG1 H2BC12 HAT1 HHEX HK3 HP HPGD HPSE IDI1 IDNK IL10 IL18R1 IL18RAP IL1R2 IRAK3 ITGA7 JAK2 KCNE1 KIF1B KLF7 KLHL2 LACTB LAIR1 LAMTOR5 LCN2 LDHA LILRA3 LILRA5 LIN7A LPCAT2 LRG1 LRRN1 LYPLA1 LYRM1 MAP2K6 MAP3K20 MAPK6 MCEMP1 MCTP2 MEF2A MERTK METTL9 MFF MGAM MGST1 MKNK1 MMP8 MMP9 MS4A4A MS4A6A MSL3 NABP1 NAIP NDST2 NDUFB3 NEDD4 NLRC4 NME8 NQO2 NSUN7 NXT2 OAT OLFM4 ORM1 OTULINL P2RX1 PAG1 PCMT1 PCOLCE2 PDCD10 PDGFC PDSS1 PET100 PFKFB2 PFKFB3 PGLYRP1 PGM2 PGS1 PHTF1 PIK3AP1 PLA2G4A PLAC8 PLGRKT PLIN3 PLSCR1 PPM1M PRDM5 PROS1 PSTPIP2 PTPN22 RBX1 RETN RGL4 RHOU RIT1 RNASE2 RNF146 ROPN1L S100P SAMSN1 SAR1B SCPEP1 SEC24A SERPINB1 SERPINB2 SH3GLB1 SIGLEC5 SIGLEC9 SIPA1L2 SLC1A3 SLC22A15 SLC22A4 SLC25A40 SLC26A8 SLC36A4 SLC37A3 SLC40A1 SLC49A4 SLC51A SLC9D1 SLK SMAD1 SMPDL3A SORT1 SPTSSA ST6GALNAC3 STARD3NL STK3 STOM SULT1B1 TBCA TCN1 TDRD9 THBS1 TIMP1 TIPARP TLR5 TLR8 TMEM167A TMEM260 TMT1B TMTC1 TNFAIP6 TNFSF13B TP53I3 TRMT6 TSHZ3 TSPAN2 TSPO UBE2F UBE2J1 UGCG UPB1 UPP1 UQCRQ VAMP7 VNN1 VPS9D1 VSTM1 VWA5A WASHC3 WDFY3 WIPI1 WSB1 ZDHHC19 ZDHHC20 ZNF354A ZNF438
